Paper: PMC9570965
Gene lists read by software from the paper's tables and supplementary files (Rummagene). Names were converted to human gene symbols, whatever the organism studied; row order is not kept.

Column: nutrients-14-04080.nxml--Parameter
Caption: concentrations of CRP, IL-1β, IL-10, and VEGF and parameters determined in the vascular tissue (**Table 9**)  Mutual relationships between the investigated parameters in the vascular tissue of the abdominal aorta and serum 3TASCRPIL-1βIL-10VEGF
Genes (6): ICAM1, TG, IL10, SELL, PECAM1, NOS3
